Paper: PMC12721166
Gene lists read by software from the paper's tables and supplementary files (Rummagene). Names were converted to human gene symbols, whatever the organism studied; row order is not kept.

Column: mmc1.docx-1-Rounds
Genes (10): C12orf57, C2, C3, C4A, C5, C6, C7, C9, PLAC8, SUPT20H
